Source: Rummagene, which extracts columns of genes from supplementary tables. Genes are given as human symbols even where the study used another organism, and not in the table's order.

Genes (195): ABCA1 ABCA12 ACKR3 ADAM17 ADD3 AGAP1 AHR AKR1B1 ANGPTL2 AQP1 ASB7 ATP6V0A2 ATP6V1B2 BAZ1B BCAR1 BEX4 BRAF CALR CAMKV CAPN2 CAT CAV2 CAV3 CCT6B CD63 CD79B CDC6 CGGBP1 CHMP4A CHTOP CLCN5 CLDN16 CLDN18 CLIP3 CLMN COCH CRY1 CTSS CYB5R2 DDIT4 DFFB DGAT1 DNAL1 DTNBP1 DTYMK EEF2K EFNB2 EGR3 EIF4B ENG ESRP2 F2RL1 FYN GABRA2 GFPT2 GNL1 GOLGA1 GPD1 GPR84 GRHL3 GTPBP1 H2BC21 H3C2 HERPUD2 HOPX HSPA2 HTRA2 ICAM1 ID1 IDH1 IL10 IL23A IL6 IMPG2 IRF2BPL IRGC ITPKC KCNJ13 KCNJ14 KEL KLF4 LAMB2 LAMP2 LAT LY6E MAP1S MAPK8 MDM2 MGRN1 MMP3 MPRIP MRPL10 MRPL28 MS4A1 MTCL1 MUC2 MYEOV NCAPH2 NCOA2 NDUFS6 NEK8 NFIX NMUR2 NOD1 NOS3 NPRL2 NR4A2 NT5E OMA1 OR2B2 OR6S1 PALM PAM16 PCYOX1 PDGFRA PEBP1 PECR PEPD PFKM PGBD4 PLCB3 PPIE PPY PRICKLE2 PRKACA PRKCA PRKCG PRKCH PSMB5 PTGES3 RAB11FIP3 RAB1B RABGGTA REG4 RIPK2 RNASEH2A RNF149 ROCK1 RP1L1 RPL22L1 RPS21 RPS23 SAP30BP SELL SEMA4B SEMA6A SERPINB1 SFR1 SLAMF9 SLC17A3 SLC25A3 SLC38A1 SLC38A4 SLC6A1 SLC7A5 SLC8A3 SLC9A5 SLIT2 SNX8 SOX7 STK38L STRN3 SUN1 SYNE1 SZT2 TBL1XR1 TCAF2 TENT5C THPO TIAL1 TIMM9 TIPRL TLN1 TLR1 TLR3 TM7SF3 TMIGD2 TNFSF11 TOX TRIM14 TRIM2 TTK TTPAL TUBA1C UBE2E1 VDAC3 VPS25 VTCN1 WBP2NL WNT4 WTAP YKT6 ZBTB7A ZC3H13 ZNHIT2
Column: EMS117977-supplement-Supplementary_Data2.xlsx-6235_preselected_GeneSets-Unnamed_416
Caption: run the final BubbleMap analysis, we used a total of 24 selected gene sets (**Supplementary Data 2**)

Genes (198): ACP5 ACTB ACY3 ADM ADORA1 AIF1 AIF1L AKAP1 AKAP10 AKIRIN2 AMIGO2 ANGPTL3 ANKRD11 ANTXR2 AQP5 ARMCX3 ARSH BCCIP BLTP2 C1QTNF3 C1RL C4B CACNA1D CACNA1F CAMK2B CBFA2T3 CBX5 CD74 CDC20 CDC42 CDC50B CFL1 CHMP1A CHMP2B CHRNA4 CHST14 CLC CLPP CORO1A CSF1 CSPG5 CTRL CYP11B1 CYP2W1 DBNDD2 DCAF1 DCAF8 DDX1 DEFB112 DEPP1 DGKB DVL1 ECT2 EFHC1 EGFLAM EML3 EPB41L4B EPHB6 EPOR ETV1 ETV5 F11R F2RL1 FAM217B FASTKD5 FEM1A FLOT2 FRMD4B GABBR2 GABRD GALNT18 GLYAT GPIHBP1 GPX1 GPX2 H3C13 HECA HMGB1 HNRNPC HOXB4 HSPB7 ICOSLG IDO1 IFNGR1 IFNL3 IRF1 IRGM ITGB1BP1 KAT6A KCNA6 KCNJ13 KIF15 KRT37 KXD1 LGALS3 LSM4 LZTFL1 MBOAT2 MEAK7 MMP2 MPST MPZL1 MRPS6 MTHFD2 MYBPC2 NAPB NDUFA7 NEDD9 NFIL3 NPIPB3 NPNT NRXN3 NUB1 NUP42 NUP50 OAS3 OR6F1 PAFAH1B1 PDE2A PDGFRA PDLIM2 PDPN PFN2 PHF6 PLEKHM1 PLXNA3 POLH PPP4R1 PRXL2C PSMB5 PSMD1 PSMD14 PTGER4 PTPRE RAB12 RAP2C RAPGEF1 RASGRP1 RASL12 RBP4 RETREG2 RGS17 RPH3AL RPL35A RPS6KA3 RRAGA SCHIP1 SCNN1G SDC1 SELENOP SEMA3B SERPINA1 SETD3 SHISA2 SLC27A1 SMAD4 SNX16 SOWAHC SP7 SPIRE1 SRR SRRM2 SRSF6 STAT6 STC2 STX4 SUPT6H SYT6 TARBP1 TEX101 TGFB2 TGFBR3 TGIF2 THRA TMIE TOMM40L TRIM28 TRIM37 TRIM41 TUFT1 TUG1 TUT4 UBAP2L UBE2H UPB1 VAV1 VCAN VPS13A WNT5A WWOX XBP1 YJEFN3 ZCCHC24 ZCWPW1 ZDHHC5 ZNF195 ZNF277 ZNF521
Column: EMS117977-supplement-Supplementary_Data2.xlsx-6235_preselected_GeneSets-Unnamed_417
Caption: run the final BubbleMap analysis, we used a total of 24 selected gene sets (**Supplementary Data 2**)

Genes (198): ACAA1 ACSL5 ACTR2 ADA ADAMDEC1 ADAMTS2 AK3 ALDH3B1 ALOX5 ANGPTL4 AQP3 ARAP2 ARHGAP17 ARHGEF6 ART3 ATP13A3 ATP23 ATP2B1 ATP5PF ATP6V0D1 ATP6V1B1 AZU1 B4GALT1 BCL6 BHLHE40 BIRC2 BRWD1 BTLA C1GALT1C1 C1orf174 CATSPERZ CCL3L1 CCNA1 CD200 CDC25A CDC42BPA CFHR5 CHRD CHRNA4 CHST2 CKS1B CLCN7 COMMD8 CORO7 COX14 CPNE6 CSDE1 CSF1 CSF3R CTR9 CYP1B1 DDR2 DDX6 DLG4 DOCK8 DTNBP1 DUSP2 DVL3 DYNC1I1 EHBP1 EIF4E2 ELK3 ELOB EPHA3 F10 F9 FBN1 FGF5 FHOD1 FNDC3A FNTB FOLR1 FOXJ3 GABRB2 GAPDH GAS2L3 GCNT2 GM2A GRIK4 H2AC1 HAMP HGSNAT IFIH1 IL23R IL27 IL2RB IRF2 ITGAL ITPR1 IVD KDM2A KRT77 KRT8 KRTCAP2 L3MBTL2 L3MBTL3 LAMA4 LAMTOR1 LGI3 LY75 MAP4K1 MAPK1 MAPK14 MARCHF10 MBOAT2 METAP1 MINK1 MMP1 MRGPRF MRPL9 MRPS22 MUC17 MYCBP MYCBP2 MYO18A MYOF NDUFA1 NEBL NHLH2 NID1 NOC4L NPR3 NRCAM NUP43 OR14K1 OR4C12 ORMDL3 OXSR1 PCCB PCOLCE PDCD10 PDCD4 PHACTR2 PHB2 PLN PLXNA3 PNMA1 POP7 POU3F1 PRTN3 PRUNE1 PSMA5 PTGES PTGR2 PTHLH PUM2 RAB7B RBL2 REEP4 REP15 RFX4 RIPOR2 RNF217 RNF4 ROBO2 RSPH1 RUNX2 RUVBL1 SDC2 SHE SLC1A3 SLC25A1 SLC26A4 SLC26A7 SLC29A3 SLC2A11 SLC35A2 SMAD3 SNCAIP SOD1 SPPL3 STXBP5L SYN1 TEKT4 TERB1 TESC TFAP2B TFAP2D TFCP2L1 TGS1 THEMIS TLR1 TMEM97 TRIM31 TRIM5 TXNDC16 UCN UGT1A1 UQCC1 UQCRQ VCAN WDR74 WIPI1 YEATS2 ZNF322 ZNF326 ZNF641 ZNF704
Column: EMS117977-supplement-Supplementary_Data2.xlsx-6235_preselected_GeneSets-Unnamed_418
Caption: run the final BubbleMap analysis, we used a total of 24 selected gene sets (**Supplementary Data 2**)

Genes (194): ABCA6 ABLIM3 ACOX3 ACSL1 ADCY5 ADGRE2 AFTPH ALDH6A1 ALPL ANGPTL5 ANKRD23 ANKRD28 AP4S1 AQR ARAP1 ARHGAP24 ARSB ART5 ATP2A2 AXDND1 BEST1 BKGD BTG2 CABLES2 CACNA1C CASP2 CCND3 CCR1 CDC25B CDC42EP2 CDH18 CDKN1C CDKN2C CHCHD6 CHRM3 CIAO2A CLDN1 CLDN4 CLIC2 CNOT10 COG7 COIL COL6A2 COX14 CREG1 CRELD2 CTSA CYB5A DAB2IP DCAF8 DENND4C DES DMD DMRT1 DNAJA4 DPY19L3 DYNLL1 EFNA5 EHHADH ELL2 EPAS1 EPYC F11 FABP1 FANCL FDXR FLT1 FMNL1 FOXK1 FTL FTO FZD2 GABRB1 GAL3ST3 GBP3 GOLGA5 GPLD1 GRAMD4 H4C4 HLA-DQA1 HOXC6 IFNG IL33R IL6ST INAVA ITGA4 ITGB4 KIAA0513 KLF7 KLHL10 KLRC4-KLRK1 KRT14 LGMN LIMK2 LSM14A LTBP3 MAP3K14 MAP4K4 MAPK7 MAPK8 METRN MLLT6 MPI MRPL1 MRPL57 MSC MTMR2 MTX3 MVD MYO18A NCAPD2 NDUFS6 NECTIN1 NECTIN2 NEU4 NEUROD1 NGFR NLRC5 NPAS2 NUBPL OCIAD2 OPN5 OR2W3 OS9 P2RX5 PAM PAQR4 PCDHAC2 PCLAF PDGFB PIK3AP1 PLAT PPFIA1 PPOX PPP1R12A PPP1R13B PRKACB PRKCZ PSME2 PTCH1 PXDC1 RBM14 RFFL RFTN1 RGS2 RHOB RIC8A RIPOR2 RND1 RPL3 RPLP2 RPS21 RPS6KA1 RUNX1T1 SDC3 SEMA3B SERPINC1 SGPP1 SINHCAF SKP2 SLC25A1 SLC25A28 SLC2A6 SLC5A8 SLC60A1 SMARCA2 SNX32 SNX6 SPRY4 STX1A SUCLA2 SUDS3 SYK SYNGR2 TBK1 THRB TIE1 TIGAR TIMM44 TKFC TREM2 TRIM8 TUB UBE2J2 UBLCP1 UCP3 ULBP3 VPS52 VWA7 VWC2 WNT5B YIPF1 YIPF6 ZNF264
Column: EMS117977-supplement-Supplementary_Data2.xlsx-6235_preselected_GeneSets-Unnamed_419
Caption: run the final BubbleMap analysis, we used a total of 24 selected gene sets (**Supplementary Data 2**)

Genes (195): ACOX1 ACTG1 ADGRE1 ADGRF5 ADRA2A ADRA2C AGER ALAS1 ALDH18A1 ALK ANGPTL6 APIP ARHGAP21 ARHGEF2 ARTN ATP6V0A1 ATP6V0E1 AVP BACC1 BAIAP2L2 BOLA3 BTBD19 CA10 CALB2 CASZ1 CAV3 CCND1 CCT7 CD55 CD69 CD81 CDC25C CFAP57 CFLAR CHRNA5 CLSTN2 CNPPD1 CNTNAP2 COA3 COL14A1 COMP CRK CRYGB CSRNP2 CSRNP3 CUEDC2 CX3CL1 CXCL6 CYP39A1 DGKQ DMGDH DPY19L3 DTNBP1 DVL2 EDN1 EEF1A1 EHD2 EIF2AK2 EIF2AK3 ENPP2 EPS8L1 ETV5 F2RL1 FCGR2A FKBP2 FMN1 FUT7 GJA1 GLRX GNA13 GPC3 GRIN1 GSE1 GSK3A GSTT2 GTF2H1 H2BC12 H4C8 HEATR6 HERPUD2 HIP1 HLA-DQB2 HMOX2 HNF1A IFNA17 IKBKB IL10 IL12B IL18 IL1RN IL4R INHBB ISYNA1 ITSN1 KCNN4 KIF18A KIF19 KISS1 KPNA3 KRT16 LGR4 LHX4 LMAN2L LY6G6C MAP1LC3C MCCC2 MCM2 MDH2 MET MICA MIEF2 MLEC MORF4L2 MPDU1 MRPL38 MRPS6 MTOR MTX3 MYO7A N4BP1 NDUFAF1 NHERF1 NLRP2B NR6A1 OGA OR2T3 OSBP2 OXGR1 PARM1 PCDHAC1 PEA15 PIP PLAAT3 PLN PLXNC1 PMAIP1 POGLUT3 PPP1R2 PPY PRDM1 PRKACA PTBP3 PTHLH PYCARD PYY RAB11FIP1 RAB31 RAB33B RAB38 RAB6B RFX5 RGS10 RHEBL1 RHOQ RIMS1 RNF181 RNF207 RPE65 RTL6 S100A14 SCEL SDC4 SELE SGMS2 SKAP1 SLA2 SLC22A13 SLC25A11 SLC35H1 SLC7A11 SMAD3 SMG7 SNCA SOD1 SPN SSTR3 ST13 ST14 SYT7 TACSTD2 TANGO2 TLN2 TMEM127 TMTC4 TNFRSF10D TNFSF14 TRIM68 TTC39C UBXN11 UHRF1 UQCRB UTP14A VCPKMT VEZF1 ZBTB42
Column: EMS117977-supplement-Supplementary_Data2.xlsx-6235_preselected_GeneSets-Unnamed_420
Caption: run the final BubbleMap analysis, we used a total of 24 selected gene sets (**Supplementary Data 2**)

Genes (192): ABCA8 ABCB7 ABCC8 ACE ADAM8 ADCY10 AGPAT1 AHCYL1 AKR1B10 ALDH16A1 ANGPTL7 ANO6 ARAF ARPP19 ASB2 ATP5F1A ATP5MC1 ATP5MC3 ATP6V1E1 ATP8A1 ATXN2 B2M BGN BMI1 BSG C1QL4 CADM1 CALD1 CALU CAPZA1 CBFA2T3 CBLL1 CBX4 CCR2 CD226 CDC27 CDC42 CDK13 CEBPB CEP57 CHPF CLEC2A CLTC CNST COTL1 COX5A CREBZF CSMD1 CSRNP1 CTSC DDX4 DEFA4 DHRS2 DLC1 DMRTB1 DMXL2 DNAJC17 DTYMK DYNC2H1 ELOF1 ELOVL2 EML5 ENAH ENDOD1 EOGT EP300 EYA1 FAM133B FAM3C FECH FERRY3 FGB FKBP9 FOS FOXB1 GATA2 GNAI1 GOLGA1 GPLD1 GPR143 GRINA GRK2 GSK3B GSKIP H3C4 H4C6 HAGH HAVCR2 HHEX HLA-DOA HOXA10 HSP90AA1 IFNA10 IFNA2 ILK IRF9 IRX5 ISL1 ITGA1 JAKMIP1 KCND2 KCNE1 LAMA2 LAPTM4B MADD MAP3K12 MAST3 MDFIC MECP2 MIPEP MITF MON1B MORC3 MRPS16 MSH5 MTIF2 MTOR MYL7 MYOM1 NCF2 NEDD4L NEUROD6 NGFR OR10R2 OSTM1 OXTR PAH PDCD4 PDLIM7 PDPN PEPD PGAP3 PIAS1 PLCH1 PNRC1 POLR2G PPIC PPIF PRKACB PRKCD PRKCSH PTBP3 PTGES RAB6A RACGAP1 RAD51D RANGRF RAPGEF2 RASGEF1A RERG ROCK2 RUFY1 SACK1F SAFB SARS2 SCARB1 SDHC SEMA3A SERPINE2 SIPA1L1 SLC36A4 SLC4A10 SLC6A8 SLC7A11 SLIRP SLIT1 SORBS1 SOX10 SPOCD1 SPP2 SRSF11 SSC4D STAT5A STK24 STX7 TAB1 TCEA3 TFAP4 THBS1 TIMM8A TM4SF1 TMEM126A TMEM174 TRAM2 TRAT1 TUFM UBXN1 USP13 VTA1 VXN ZNF561 ZNF721
Column: EMS117977-supplement-Supplementary_Data2.xlsx-6235_preselected_GeneSets-Unnamed_421
Caption: run the final BubbleMap analysis, we used a total of 24 selected gene sets (**Supplementary Data 2**)

Genes (190): ABCA6 ABCB7 ABRA ACTA1 ACTC1 ADGRB3 AGPAT4 ALKBH6 ANKRD46 APEX1 APOC3 APOD AQP1 AREG ARHGAP12 ARMCX3 ATOH8 ATP6V0A1 BCL2L11 BST1 C5orf47 CALCRL CAPN7 CAPZA2 CAVIN3 CBFA2T2 CBFA2T3 CCL11 CCN1 CD4 CD70 CELF4 CHTOP CIAO1 CIT CKS1B CKS2 CLDN18 CLEC1B CLEC4E CLSTN1 COLEC11 CRABP2 CXCR4 CYLD CYP26A1 DAPK1 DGCR6 DNAJA4 EDA2R EDAR EGLN3 EIF2AK3 EIF2AK4 EIF5A EML1 EMP1 EPHA8 EPS8L2 ESYT1 EYA1 F2R FAIM2 FANCF FHL1 FOLR1 FOSL1 FRAS1 GAS2L1 GDAP1 GET3 GHRHR GJB3 GPR15LG GRM4 HDGF HLA-A HOXA10 HRAS HSPD1 IDH2 IFNAR1 IFNGR1 IGLON5 IRF3 ISG20 ITGA3 JAK2 JAKMIP2 JUN KCNK17 KCNQ1 KIAA1549L KLHL41 KMT2E LAMTOR4 LENG9 MAGT1 MAOB MAP3K3 MAP4K2 MCFD2 MMP1 MOB4 MS4A6A MST1 MST1R MYH11 MYO5A NDC80 NFKBIA NMUR2 NR1H3 NR3C2 OR2T29 OSM OTP P2RX5 P2RY1 PAK5 PARVG PCCA PCDH1 PCLAF PDHA1 PHACTR2 PLA2G4B PLAU PLEKHS1 PML POFUT4 POLG PPIF PRLR PWP2 RAB4B RACGAP1 REC8 RPL37A S100A7 S100A8 S1PR1 SCARA5 SEC22B SEMA3B SEMA3C SEMA3F SERP1 SERPINE1 SI SKA2 SKAP2 SLC25A11 SLC27A1 SLC31A2 SLC38A1 SLC39A11 SLC6A17 SLIT2 SMURF2 SNCA SON SORBS1 SPTLC1 SRP19 SRXN1 STAT5B TCF3 TEC TMEM63B TMPRSS4 TNNT1 TOMM40L TP53BP2 TRMT5 TSSK3 TTL UBA52 UBR4 VAMP7 VPREB3 VPS54 WDR7 WDR83 WNT7A WNT9A ZBTB16 ZEB1 ZNF654 ZNF784
Column: EMS117977-supplement-Supplementary_Data2.xlsx-6235_preselected_GeneSets-Unnamed_422
Caption: run the final BubbleMap analysis, we used a total of 24 selected gene sets (**Supplementary Data 2**)

Genes (186): ACAA2 AKR1C1 APLP2 AREL1 ARFGAP2 ARHGEF28 ARHGEF6 ARID5B ARL10 ARTN ASGR1 ASPNAT ATOX1 BBLN BCS1L BEX1 BEX3 BRCA2 BST2 BTG3 C8G CACNA1C CADPS CBFA2T2 CBX3 CCL2 CCR1 CD1A CD1C CDH17 CFP CHD3 CHI3L1 CHRDL1 COL1A1 CPA6 CRTAP CTSK CYFIP2 DAP DDAH2 DEFB124 DMXL1 DOCK8 DRG1 EFHD2 ELMO2 ENO3 EPHB2 EZH2 F2RL1 FEM1B FIS1 FKBP2 FLOT1 FOXP2 GCLC GGT5 GJA1 GLRX2 GOLPH3 GTSF1 H3C1 HLA-E HTATSF1 ICAM1 ID2 IDH3G IFFO1 IFI44 IFNA4 IL18BP INPP1 IRAK1 ITGB1BP2 ITIH4 JSRP1 KANK2 KCNJ2 KHSRP KLF12 KLF4 KRT15 KRT33B L3MBTL2 LAMC3 LAP3 LCE5A LDHC LEP LHFPL2 LHFPL5 LRP6 MAML3 MAP1LC3A MAP3K11 MAP3K14 MAP3K2 MATN2 MDH1 MED12L MRM3 MRTFA MT-ND2 MYL6 MYL6B MYL9 NDUFA10 NDUFB11 NEK6 NINJ2 NIPSNAP2 NISCH NLN NOTCH1 NR2F1 NUFIP2 OAZ1 OR2AG2 OR6V1 PAG1 PAK6 PANK1 PAWR PCDH10 PCDHAC2 PHLDA2 PIK3R1 PLD2 PNN PPFIA4 PRRC2C PRRX2 PSMB11 PSMD11 PSMD8 PTRH2 RAB3A RANBP9 RBMY1D RIPOR3 ROR1 RUBCNL RUNX1T1 SELENOP SEMA3C SERINC2 SGMS2 SLC10A4 SLC17A6 SLC22A23 SLC25A4 SLC28A2 SLC39A14 SMAGP SORBS3 SOSTDC1 SPEN SPIB STX5 SYT11 TAF1 TIMM17B TMEM184A TNFSF18 TNIP2 TNN TRIB1 TRIM36 TRIM37 TRPM7 TTC22 TUBB4A TUBG1 TXNIP UBE2D3 UBE2E3 VDAC2 VPREB3 WDHD1 WIPI2 WSB1 XIAP ZEB2 ZNF280C ZNRF4
Column: EMS117977-supplement-Supplementary_Data2.xlsx-6235_preselected_GeneSets-Unnamed_423
Caption: run the final BubbleMap analysis, we used a total of 24 selected gene sets (**Supplementary Data 2**)

Genes (192): ABT1 ADAMTSL2 AHSG AKAP3 ALPL AP2M1 APP ARG2 ARHGEF5 ARPC5L ASAP3 ATF4 ATOH1 ATP2A2 ATP6V1G2 AZU1 B4GALT6 BATF3 BCR BDNF BET1L BHLHE40 BIN2 BMI1 BMP4 BST2 BUB1 C2 C2CD4C CASP1 CAV1 CCDC127 CCL19 CD164 CD38 CELA2B CFL2 CKB CLIP3 COPS8 COTL1 CPEB1 CPXM1 CREB3L4 CSGALNACT2 CYP26B1 DAP3 DCHS1 DLGAP5 DPY19L3 DSE DST DUSP2 DZIP1 EDEM1 EEF1AKMT3 EFCAB13 EFNA4 EGFL6 EIF4G2 ELMOD2 EPO ERRFI1 FLNA GABARAP GALM GLT8D1 GP5 GPX4 GSPT1 H3C4 HFE HNRNPC HPRT1 HRK HSPA5 HSPA9 HTR2A HYAL1 ICOS ID3 IFIT2 IGDCC4 IGF2BP2 IL10RB IL1RAPL1 IL1RN INCA1 INPP4B INSIG1 JAG2 KAT2B KCNA3 KCNQ4 KCNS2 KCTD8 KISS1 KLF7 KLHL36 KLK10 KLRK1 KRT83 LARGE1 LGALS3BP MAPRE1 ME2 MKRN1 MLH3 MRPL11 MRPS35 NAGPA NANOS2 NEK4 NRIP1 OAS1 OR2A12 OSBPL10 OTOS PADI4 PAK5 PARP14 PCBP2 PCDHAC2 PDGFD PHYHIP PIK3R5 PLS3 PLXNA1 PNMA1 POLRMT PPARGC1A PSMC6 PSMD12 PSMD3 PSME1 QSOX2 RAB8B RASGEF1A RBM25 RBM47 RNF103 RNF19A RNF32 ROBO2 RPL41 RPS21 S1PR1 SCN1A SCN8A SELP SEMA3A SEMA3D SERPINA12 SERPINF2 SGF29 SLC16A8 SLC24A4 SLC25A21 SLC26A5 SLC31A2 SLC41A2 SLC6A8 SNX21 SOCS3 SP1 SPINK5 STK40 STX19 SYN2 TAL1 TARBP2 TENT5A TGFBI TGFBR1 TIMM8A TMEM204 TNFSF12 TOM1L2 TSPEAR TUBB2A UPP1 USP10 USP6 VCP WDR12 WIPI1 WNK4 ZBTB40 ZC4H2 ZDHHC13 ZEB2 ZNF10
Column: EMS117977-supplement-Supplementary_Data2.xlsx-6235_preselected_GeneSets-Unnamed_424
Caption: run the final BubbleMap analysis, we used a total of 24 selected gene sets (**Supplementary Data 2**)

Genes (191): ABCB7 ACOT11 ACTR3 ADAM2 AGPAT4 AHCYL2 AKAP8L ALDH6A1 AMPD1 ANXA1 APBB1IP APLN ATP5F1E ATP5IF1 ATP6V1G2 BMP10 BNC1 BTG2 C12orf43 C3orf52 CAV2 CBX2 CBX3 CCAR2 CCNB1 CCR5 CD226 CDH10 CEACAM3 CKS2 CLP1 COMMD1 CORO1A CRISP3 CSF2RA CXCR4 DCBLD1 DEFB115 DHH DNAJC13 DPP10 DPY30 EEF1A1 EFNB3 EIF5A EMILIN2 EPB41L4B ERAP1 FECH FGF1 FHOD1 FKBP1B FOS FXN G3BP2 GOLGA2 GP1BA GPSM3 H3C3 HAT1 HERC5 HEXIM2 HMGB1 HNF4A HPS5 HPS6 HRG HSD17B11 HSD3B2 HTATIP2 IFIT2 IGSF3 IL6 IMMP2L INTS8 ITGAL ITGAX ITK JPT1 KCNA7 KHK KIF18B KIR2DS5 KLF14 KRT80 LCN2 LMNA LPAR2 LRRN3 LY96 MAP4 MDM2 MEA1 MEPE MFSD6 MPV17 MRPL4 MYH10 MYL6 NAGK NAPEPLD NCK1 NCR3LG1 NDUFB8 NDUFV3 NFKB2 NLRC4 NLRX1 NOG NR3C1 NR4A3 OPHN1 OR2A1 OR7A5 PGLYRP4 PHB1 PHF2 PHYKPL PIGP PKMYT1 PLAGL2 PLK3 POP4 POU4F3 PPP6C PRELID2 PRKDC PRPF4 PRSS35 PSMC5 PTCH1 PTK6 RAB20 RAC1 RASGRP4 RBBP6 RECQL4 RETSAT RGS10 ROCK2 RPN1 RPRD1A RSPRY1 SALL3 SCPEP1 SECTM1 SEMA3E SETD9 SFTPD SH2D3A SH3BP5L SH3GLB2 SHC1 SLC13A2 SLC15A1 SLC25A20 SLC25A34 SLC38A10 SLC43A3 SLC44A1 SOD1 SOX5 SP1 SPPL2B SRM STS SYNPR TAS2R43 TAX1BP3 TBC1D24 TEAD4 TENM1 TESK2 TIE1 TMEM71 TNFAIP3 TNFRSF1A TPGS2 TRAM2 TSPAN6 TTYH3 UBE2D2 UBLCP1 UQCRC2 VEGFC WDR76 WNT3 WNT5B XIRP1 XK YBX1
Column: EMS117977-supplement-Supplementary_Data2.xlsx-6235_preselected_GeneSets-Unnamed_425
Caption: run the final BubbleMap analysis, we used a total of 24 selected gene sets (**Supplementary Data 2**)

Genes (186): ABCG2 ACOT2 ACTC1 ACTG1 ADAM17 ADAM28 ADAMTS5 ADCY7 ADNP2 ADORA2B AGPS ANTXR2 ANXA1 APIP AQP8 ARHGAP20 ARPC3 ATG5 ATP5PO BMP15 C1orf210 CAPZA2 CCK CCL5 CCR10 CDC6 CDK1 CEBPB CFTR CHEK2 CLIC5 CLTA CNPPD1 COBL COX5A CPEB4 CREM CSNK1A1L CSNK1E CYP7B1 DAP3 DCAF1 DDI2 DENND6A DEPDC5 DIABLO DNAJC14 DPH2 DTX2 DYSF EDNRB EGFR EPS15 ERBB4 EXOG FAM114A1 FHOD1 FIS1 FLNC FLOT1 GLB1 GPC3 GPRC6A GRM7 GSTM2 H3C6 HDAC5 HEATR5A HGF HIPK1 HK1 HLA-B HNRNPL HOXC4 HPS3 HTR2A ID1 IGSF5 IL15 IL17REL IRF5 IRF8 ISG20 ITIH2 JPH1 KCNH6 KCNK4 KIFC3 KLF5 KRT84 LAT LDLRAD3 LDLRAP1 LPCAT3 LPL LRRC56 MAPRE1 MBD1 MBD3 MED24 METTL8 MKRN3 MNDA MSI2 MTIF3 NCK1 NDRG4 NDUFA9 NFAT5 NIBAN1 NTHL1 NUMBL OAS2 OTOS PA2G4 PATZ1 PCGF2 PDIK1L PFKFB3 PIR PLLP PPP1R3A PRKACB PRKCB PRKCQ PRPF19 PTCD3 PXN QRFP QRSL1 RAB14 RAB27A RAC2 RANBP6 RAP1GAP2 RMND5A RNF130 S100A9 SAE1 SALL2 SCIN SDC1 SELENOS SEMA3F SEZ6 SFMBT1 SHH SKAP2 SLC16A1 SLC25A23 SLC49A4 SLITRK5 SOCS3 SOD1 SOX11 SP3 SPTA1 SPTBN2 SRF ST8SIA4 STMN1 SV2A SWAP70 SYNGR2 TACC3 TAS2R1 THBS3 TIMM10 TIPARP TLR10 TMF1 TRIM11 TRIP13 TSPAN12 TSPAN7 UQCR10 VCAM1 VPS50 WDR82 WFDC10B WIPF1 XPR1 XRCC5 YPEL4 ZCCHC24 ZMAT3
Column: EMS117977-supplement-Supplementary_Data2.xlsx-6235_preselected_GeneSets-Unnamed_426
Caption: run the final BubbleMap analysis, we used a total of 24 selected gene sets (**Supplementary Data 2**)

Genes (191): ACTA2 ADAM10 ADAMTS16 ADORA3 AKAP1 ALX4 ANO1 ANO9 ANXA6 APEX1 ARRDC3 ART3 ATP5MG ATP6V0A2 BAG4 BAMBI BIK BLM BMP2 BNC1 C8B CALU CAMK1D CBFA2T3 CCR2 CD40 CD46 CEMIP CHST8 CLEC4E CLEC7A CPZ CRKL CXCR6 CYP2C8 CYP4F12 DGKD DHODH DIAPH2 DIAPH3 DICER1 DMTN DMXL1 DNAJC17 DSTN ELL EREG EVI2B FGF12 GGT1 GLIPR1 GNA13 GPD1L GPM6A GPR176 GRIA3 GSPT2 GTF3C1 H1-0 H3C11 HDAC10 HIVEP2 HNF1B HS1BP3 HSD3B1 HTR3A ICAM1 IFI35 IFNA5 IL1B IL27RA IL4 ILF3 IPO5 ISG20 JUP KCNK1 KIF4A KISS1R KRT71 LDHA LEAP2 LHX2 LMLN LNPK LPAR4 LRP6 LRPPRC LSAMP MAP3K8 MAPKAPK5 MINDY1 MORC1 MRPL57 MS4A3 MSRB1 MTHFD1 MTOR MYADM NDUFA10 NDUFC2 NEDD4 NF1 NLGN2 NLRP2 NPPC NRXN1 OR1J1 P2RX1 PCGF5 PDE4A PDGFRB PDIK1L PDLIM2 PDX1 PDXP PGLYRP4 PNN PRMT1 PSMD3 PSMD4 PSTPIP1 PTPN22 PTPRCAP PTPRK PXDN QPCT RAB20 RETREG2 REXO2 RFTN2 RNF11 RPL29 S100A9 S1PR1 SAR1A SEC13 SEMA3G SERPINB8 SGK1 SH3BGRL3 SKIC8 SLC12A5 SLC25A28 SLC26A7 SLC34A2 SLC35E4 SLC38A6 SLC67A1 SLC8B1 SLCO5A1 SLITRK4 SMAD3 SNCA SNX9 SOX8 SP4 SPON1 SPRR4 SPX ST6GALNAC5 STARD3 STK17A SYBU SYT3 TAF1A TANK TCEA3 TFPI TGFB1 TGFBI TNFRSF10D TNFSF18 TNIP1 TNK2 TOGARAM1 TPI1 TRAM1L1 TRIM58 TRMT5 TSGA10 UCP2 USF3 USP3 VASN VEGFA VPS4A WAS WDR81 XYLT1 ZMYND8
Column: EMS117977-supplement-Supplementary_Data2.xlsx-6235_preselected_GeneSets-Unnamed_427
Caption: run the final BubbleMap analysis, we used a total of 24 selected gene sets (**Supplementary Data 2**)

Genes (187): ABCB8 ACVR1B AFF4 ANAPC10 ANXA4 AOC2 AP1AR AP3S2 ARB2A ARPC1A ASB9 ATG2A ATP2B2 ATP6V0E1 BAX BCAS3 BCR BCS1L BMP3 BPI C1orf50 CACNG8 CAMK1D CARNS1 CASKIN2 CCL15 CCL21 CCNI CCPG1 CCR4 CCR8 CD47 CDC14A CDC42 CDK1 CHRNB4 CNR1 COX5B CRYBG2 CXCR3 CYBA CYCS DAB2 DDR2 DDX4 DEFB128 DNMT3A DNTTIP2 DOK1 DYNLL2 EDRF1 EIF3G EIF4A3 EIPR1 ELP3 EPB41L4B EZH1 FARP1 FDXR FGFR3 FHOD3 FXYD7 G3BP1 GALNT5 GLRA1 GLYATL1 GLYR1 GPR158 GPR26 GPR37L1 GREM1 GSPT2 GTF2B GYS1 H3C11 H3C8 HIVEP3 HTATSF1 HTT HYAL2 IFI27L2 IGFBP2 IL15RA IL18 IL6ST ITGA2 ITIH6 ITK KCNU1 KIF19 KIT KIZ KLF10 KLHL30 KRT34 KRT73 LANCL2 LEFTY2 LMOD1 LY86 LYPD3 MAF MAGEB3 MBD6 MDK MEGF9 MET MPLKIP MSN MYLK NCOA7 NDUFA11 NDUFB2 NEUROG3 NR2F2 NSD1 OGFOD3 OPRL1 OR1B1 P2RX7 PABPC3 PAG1 PAK4 PCDH8 PCDHGA12 PDGFA PDHA1 PINK1 PLCE1 PLPP2 PLSCR1 PLSCR3 POLD2 PPBP PPP1CC PPP1R3C PSMB1 PSPC1 PTPN12 PYDC1 RAB11FIP2 RAG2 RAP1GDS1 RASAL2 RBMS3 RGS4 RPIA RPS6KA2 RUNX2 SALL1 SELENON SEMA4A SERPINF1 SH2D1A SHC3 SLC25A22 SLC39A4 SLC9A9 SMAD3 SNTB1 SNX4 SORBS1 SPN SRC ST3GAL2 SULF1 SUN1 SURF4 SYDE1 TARDBP TBC1D15 TERF2IP TMEM106C TMEM165 TMEM167A TNPO2 TRAF5 TRIM6 UCP2 VPS18 VPS33B WBP2 YPEL1 YPEL2 ZBTB48 ZDHHC14 ZDHHC18
Column: EMS117977-supplement-Supplementary_Data2.xlsx-6235_preselected_GeneSets-Unnamed_428
Caption: run the final BubbleMap analysis, we used a total of 24 selected gene sets (**Supplementary Data 2**)

Genes (188): ACO2 ACTB ACTG1 ADO AFF4 AGER AIP AKAP1 ANAPC5 ANKRD33B APBA1 APP ARAP2 ARHGDIB ASTN2 ATOH8 ATP5MC1 ATP6V0A1 ATP6V0E1 ATXN1 BCL2L11 BIRC3 BMP4 C2orf15 C4BPB CAPN2 CAPS CCDC88C CCL24 CD7 CHRM5 CHST13 CLEC5A CXCL11 CYP11B1 DCAF8 DENND2A DHX58 DLG1 DNMT1 DOCK11 DVL3 EEFSEC EIF2S3 ENG ERG28 ERP44 EXOC5 EXOSC10 FABP5 FAT4 FBXO10 FCGR3B FERMT1 FERRY3 FKBP1A FOSL1 FRY GABARAP GMIP H2AC17 H3C12 HLA-DPB1 HMGCL HSF2 HSPE1 IFIT3 IFNA2 IGF1 IKZF4 ILK ITGA2 ITGB1 JUP KCNA3 KCNN2 KCNQ1 KCNRG KHDRBS1 KIRREL3 KLK1 KRT3 KTI12 LAMB2 LDHD LMNB1 LPCAT1 LRRC17 LYN M6PR MACF1 MAD2L1 MDN1 MEMO1 MORC4 MSH2 MTFP1 MTOR MX2 MYH14 MYOM2 MYOT MYRFL NCS1 NEGR1 NOS3 NRDC OR2C3 OR4N5 OXA1L PARP1 PAX8 PCDHAC2 PDHA1 PICALM PIK3C3 PIP5K1B PJA2 PLLP PLPP3 PNKD POC1A POLG POLR3K PPARD PPM1K PPP2R3B PREX1 PRICKLE4 PRKACB PSMA8 PUM1 QSOX1 RAB27B RAB4B RABGEF1 RAP1GDS1 RBAK RBP3 RNF168 RPS16 RRP7A RUNX1T1 RXRA SCNN1B SDC2 SEC23B SELENOP SEMA4B SLC25A10 SLC26A1 SLC2A4 SLC39A6 SLC44A1 SLC6A6 SLCO3A1 SLITRK1 SOS1 SOX11 SOX2 SOX6 SPAM1 SPN SUCLA2 SV2A SYT7 TANK TAPBP TAX1BP1 TESK1 TLN1 TLNRD1 TMED10 TNIP3 TNRC18 TPBG TRIP6 TUBA1B TUFM UBL5 VAPA WIPI2 WNK2 WWC1 YARS2 YES1 ZNF280D ZNF318
Column: EMS117977-supplement-Supplementary_Data2.xlsx-6235_preselected_GeneSets-Unnamed_429
Caption: run the final BubbleMap analysis, we used a total of 24 selected gene sets (**Supplementary Data 2**)

Genes (180): ACACB ADA ADGRB2 AHR ANKRD27 ARFGEF1 ATE1 ATL2 ATOH8 BECN1 BLMH BMP5 CACNA1I CAMSAP1 CAPN13 CBLB CBX5 CCAR1 CD44 CHMP1B CHST6 CIC CLIP1 CNTN2 CRELD1 CTSB DDHD2 DEFA1 DGKI DHRS2 DPF3 DUT EGFR EIF4ENIF1 ERCC6 ERRFI1 EXOC4 FAABTP FCHO1 FGD5 FKBP4 FZD5 GALNT2 GDF10 GNA13 GNAQ GNB2 GOT1 GOT2 GPHA2 GPR6 GPR65 GPR87 GPRC5C GRK5 GRM7 H2BC5 H3C10 HES1 HLA-F HNF4A HOXA11 HSPA9 ID1 IFI6 IFIT3 IHH IL17F IL4I1 IQCE IRAK4 IRF1 ISCU ISOC1 ITM2B IVL JAML KANK1 KCNJ3 KDM1A KLF12 LBH LHX2 LMOD3 LRRC7 ME1 MICALL2 MR1 MRPL18 MRPL43 MTSS1 NASP NDUFA8 NDUFAB1 NFE2 NFKB1 NFKBIA NPHP4 NT5C3A PAG1 PARK7 PCBD1 PCDHAC2 PCYOX1L PDE3B PDIA4 PGRMC1 PHC2 PHEX PLCB4 PLVAP PRDX5 PREP PRKAG2 PROSER1 PSMB9 PSMD6 PYCARD RBMS1 RGS2 RHBDD1 RIN3 RNF41 RNF43 ROBO1 RPL35 RRP1B SCNN1B SCUBE1 SEMA4C SEMA7A SH3BP2 SIX1 SLAMF1 SLC39A4 SLC44A5 SLCO4A1 SMC5 SNX32 SP5 SPINK13 SPPL3 SRI STAT5B STX18 STXBP2 SULF1 SUN2 SV2A SYNGR1 TBKBP1 TCF7L2 TEX12 TFAP2C TFCP2L1 TGIF2 TLK1 TM7SF2 TMEM35A TNFSF10 TNFSF18 TNIP3 TNRC6A TOR1A TPO TRIM22 TRPS1 TSNAX TSPAN15 TUBA4A TUBB4A TYMP UBE2F URM1 WNT5A YIPF5 ZBED5 ZBTB7A ZMPSTE24 ZNF629
Column: EMS117977-supplement-Supplementary_Data2.xlsx-6235_preselected_GeneSets-Unnamed_430
Caption: run the final BubbleMap analysis, we used a total of 24 selected gene sets (**Supplementary Data 2**)

Genes (177): ABCG1 ABLIM1 ACADSB ACE ACTN2 ADAM17 ADCY6 AIFM1 AIP ANXA1 AP4E1 APBA2 AQP8 ARHGAP21 ARRDC3 ATG3 AZIN1 B2M BLOC1S1 BMP6 BPIFA1 C6orf47 C7 CALM3 CBR3 CBX3 CCDC117 CCNA1 CCND2 CCNH CCR4 CD247 CD37 CD40 CEACAM21 CLVS1 CNTNAP3 COL11A2 COL16A1 COX14 CPA3 CREBBP CROT CXADR CXCL8 DMD DNAI1 DSCC1 ECEL1 EEF1B2 EGR3 ELMO3 FAM114A1 FAM50A FBXW2 FCHO2 FXYD2 FZD7 GABRG1 GAS2L2 GINS4 GLI2 GMPS GPR18 GPR4 GRHL1 GRM3 H3C2 HCFC1 HEBP1 HES1 HGF HLA-E HMGB1 HNF4A HOXA1 HSD17B10 HTRA1 IFITM1 IFNLR1 IFRD1 IFT88 IL15 ITGA5 ITGA9 ITGB6 ITGB8 KAT2B KCNE1 KCNJ6 KIRREL3 KRAS LAMTOR4 LGI1 LRPPRC LSM4 LSM7 M6PR MAB21L1 MAGEB2 MAML1 MAP3K7 MARCHF8 MED12L MMP23B MRPL18 NDUFAB1 NGF NOTCH4 NRG1 NRXN1 OLFML2A P2RY2 PHB1 PIP5K1C PKN1 PML PNN PPDPF PPP1R15A PROS1 PSME2 PTGDR PTGR1 PTP4A3 RAB30 RABEP1 RAP1GAP2 RC3H2 RNASEL RNF34 RUNX3 RYR1 SASH3 SAYSD1 SEMA4D SF1 SGCD SHANK1 SLAIN1 SLC12A2 SLC26A2 SLC4A11 SLC9A9 SLITRK3 SMIM24 SNCG SPHK1 SUN2 TACR3 TANGO2 TENT5C TERF1 TFCP2L1 TGFBR2 TIAL1 TMTC2 TNFSF9 TP53 TPSB2 TRA2B TRIM32 TRMT61B TUBAL3 TUBB3 TUBB6 TUBG1 TXNRD1 UBE2T USP14 VAC14 VAMP8 VIL1 VPS4A XPO1 ZNF593 ZNF641
Column: EMS117977-supplement-Supplementary_Data2.xlsx-6235_preselected_GeneSets-Unnamed_431
Caption: run the final BubbleMap analysis, we used a total of 24 selected gene sets (**Supplementary Data 2**)

Genes (180): AARS2 ACACB ACOT8 ADAM11 AFDN AKR1C4 APP ART3 ARTN ATP1A2 ATP1B3 ATP8B1 BCAN BDKRB1 BFAR BIRC2 BMP7 C5orf15 C6orf132 CCR5 CD36 CD46 CD74 CD83 CDCA5 CFB CHST1 CLVS1 CNGB1 CNOT6L CNTNAP2 CREBL2 CXCR1 CYTIP DAO DDR1 DDX17 DHRS1 DHRS12 DLG1 DNAJA1 DNAJC22 DYNLRB1 ECHDC3 EEF1B2 EID1 FUT4 GAB1 GABRB3 GATA1 GNG5 GRIN2A HDAC4 HIP1 HNRNPA1 HOXA10 HPR HSPA2 IFNA21 IKBIP IKBKB IL24 IL34 IL36R INKA2 IQSEC3 IRAK2 IRF8 ITIH4 JAM3 KCNQ1 KLHL7 KRT80 LDHD LGI1 LILRB1 LNPK LPIN1 LRRC4C LRRC7 MAP2K1 MAPK8IP1 MBD5 MCOLN3 MEOX2 MPC2 MPRIP MR1 MRPL14 MTFP1 MTFR2 MUC5B MYO1C NCBP3 NCK1 NDRG4 NDUFB5 NOP53 NRXN1 NUFIP2 OCRL OGFOD1 OMG OPTN OR2G6 P2RX7 PALS1 PAM PCDH17 PCDHAC1 PGBD5 PIK3R1 PKM PLA1A PPP1R14C PRIMA1 PRKCH PROS1 PRR22 PRR3 PRXL2A PSEN1 PSMB10 RAB20 RAB9A RACK1 RAD51 RBBP9 RBM26 RCN3 RELB RESF1 RETREG2 RHBDD1 RNF125 RNF8 RPN1 RUNDC1 SAFB SCAMP2 SCN11A SCT SEMA4F SLC30A8 SLC8A3 SMAD1 SMIM3 SMOC1 SNCA SNRPG SOX10 SP8 STEAP4 STK31 SUMO1 SYNDIG1L SYNPO TAGLN2 TBCA TECR TESPA1 TINF2 TMEFF2 TRIAP1 TRIB1 TRIM46 TRIM47 TRNAU1AP TRPC5 TTC4 TUBGCP4 UBE2K UCN2 VASH1 WBP1L WNT3A XPR1 ZNF35 ZNF544 ZNF746
Column: EMS117977-supplement-Supplementary_Data2.xlsx-6235_preselected_GeneSets-Unnamed_432
Caption: run the final BubbleMap analysis, we used a total of 24 selected gene sets (**Supplementary Data 2**)

Genes (178): ABCA5 ACTR3B ADIPOR2 ADRB2 AKAP1 ALDH1A1 AOC3 ARFGEF1 ARHGAP45 ASIC5 ATP5MC3 ATP6V0B AUH BBS9 BMP8A C1QBP CA10 CALCB CAPN10 CAPN2 CAPZB CATSPER2 CCDC86 CCL26 CCL3L1 CD1B CEBPG CFAP410 CFP CHST1 CHST2 CIP2A CNOT12 CNTN1 CORO2A CPT2 CRP CSDC2 CSGALNACT1 CXCR2 CYB5R3 CYP3A5 DGKG DGUOK DMD DNAJC8 EFCAB14 EMSY EPAS1 EPB41L3 EPCAM EPS15 FAM133A FASLG FFAR3 FOLH1 FTH1 GCLC GKAP1 GLI3 GNB3 H2BC21 H3C14 HADH HBE1 HEMK1 HHIP HINT1 HLA-DQB1 HOXC6 ICAM2 IDH2 IFNA7 IKBKG INPP5J INSRR ITGA7 KCNJ6 KHNYN KIAA1217 KIF2B KLRF2 LCK LDB1 LITAF LYN LYPD1 MAPK3 MB21D2 MEOX1 MMP7 MOCS1 MRPS18B MRPS28 MRPS6 MSRB2 MTPN MVP MYBPC1 MYL7 MYO1B NACA NACC1 NCAPG NCMAP NFIA NGF NHLRC1 NNMT NOL4 NPC2 NRP2 OR5B2 P2RX1 P4HA2 PCDHA8 PDE4C PFKP PIBF1 PLEKHA1 PLSCR3 POLR2D POMC POU2F1 PPL PRKN PROK2 PRR3 PSEN2 PSME2 PTGDS PUM3 RAB14 RALBP1 RBCK1 RETREG2 RHEBL1 RLBP1 RPL13A RPL30 RPL37 SEC61B SEMA4G SENP3 SFTPD SH2B3 SHC1 SIAH1 SLC25A20 SLC25A36 SLC35A5 SMIM5 SNX5 SPACA3 SPEF2 SPTAN1 SSTR5 ST14 TIMM23 TINAGL1 TK1 TLCD1 TLR4 TNFRSF12A TNFRSF1B TOGARAM1 TOR1AIP2 TPI1 TPM2 TRIM41 TRIM6 UGP2 VAMP1 VCAM1 VDR YIF1B ZBTB45 ZC3H11D
Column: EMS117977-supplement-Supplementary_Data2.xlsx-6235_preselected_GeneSets-Unnamed_433
Caption: run the final BubbleMap analysis, we used a total of 24 selected gene sets (**Supplementary Data 2**)

Genes (174): ACCS ACTG1 ADAMTS6 ALAS2 ALDH3A1 ALOX15 ANXA6 APOF ARHGAP25 ATP2B3 ATP6V0A1 ATP6V0A2 ATP8A1 ATXN1 BAD BAHD1 BAIAP2L2 BCAR3 BDKRB2 BLOC1S2 BMP2 BMP8B BYSL C4BPA CARD9 CARMIL3 CCDC22 CD276 CD302 CDR2L CEP170 CHPF COMMD1 COX6B1 CREB3 CSNK1G1 CST5 CXCL10 CYP24A1 DAPP1 DCTN6 DHODH DIAPH1 DMC1 DMRT2 DNAJB6 DRC2 DRD3 DTX4 EME1 EPHB2 FAM120C FGF8 FILIP1 FLNC FUOM GABRR3 GFPT1 GMPR GNA11 GNA12 GPR3 GPR35 GSTO1 HAPLN4 HLA-DQA1 HNF1A HOXA6 HRH4 HTT IFNA7 IFNAR2 IL10RA IL23R INSIG2 IRS2 ITGB7 ITM2A KDM1A KLHL24 KLK10 KLK7 KMO KPNB1 L2HGDH LAMP1 LAT2 LIFR MCAM MCL1 MRPL51 N4BP2L2 NALCN NDRG4 NFAT5 NFRKB NFU1 NLRP10 NME1 NPEPPS NRIP1 NUDT19 OPA1 ORAI1 OSMR PCTP PDK1 PIK3CD PLA2G4A PLAG1 PLTP POU2F1 PPAT PPFIBP2 PPP3CB PRDX2 PRPF38A PRPH PRSS8 PTGER4 QTMAN RAB11FIP4 RABGGTA RAP1GDS1 RASGRP2 RBBP7 RBL2 RBM47 RELN RFX4 RNASEH1 RPS7 SCAMP1 SDK2 SEMA5A SEPTIN4 SET SLC11A1 SLC25A10 SLC25A24 SLC27A2 SLC29A2 SLC60A1 SLC9A1 SNCB SNRPD1 SOBP SOCS2 SRC STK17A SUPT6H TACSTD2 TCEAL4 TEAD4 TGS1 THOP1 TLR4 TNFRSF1B TNKS2 TNNT1 TOP6BL TRIB1 TRIM46 TRPM5 UCP1 VCP WASHC1 WNT1 WNT7A XPO7 XRCC5 ZNF777 ZP3 ZSCAN20
Column: EMS117977-supplement-Supplementary_Data2.xlsx-6235_preselected_GeneSets-Unnamed_434
Caption: run the final BubbleMap analysis, we used a total of 24 selected gene sets (**Supplementary Data 2**)

Genes (177): ABR ACADM ACOX3 AHNAK2 AHSG AICDA AKR1A1 ALDH6A1 ARHGAP24 ATP12A ATP5ME ATP6V0D1 BATF2 BEND4 BEX1 BRINP2 C19orf12 C1RL CACNB4 CCDC117 CD164 CD46 CDS2 CLCN4 CLEC1B CNR1 COMMD8 COPS5 CREBBP CREG2 CTSV CYP4A11 DCN DDX1 DGKA DLC1 DMRT3 DSCAM ELF3 ERAP2 F2R FA2H FCGR3B FOXP1 G6PC1 GATA3 GEMIN8 GLIPR1 GNG2 GP6 GPR85 GPX4 GRM7 GSTP1 HERC2 HHATL HMGB2 HNRNPA0 HOXA7 HS6ST3 IFNLR1 IGF2BP2 IL15RA IL33R INPP5B INSL3 INTS8 IRAK3 ITIH3 KCNH1 KIRREL1 KLF1 KMT2E LAMP3 LATS1 LCN2 LGALS9 LITAF LMAN1L LPP LYN MAN1C1 MAP1LC3B MAP7D3 MAPK10 MAPK3 METAP1 MGAT5B MICALL2 MMACHC MMP7 MTFMT MUC13 MYH15 MYOZ2 NDUFS1 NKD1 NKRF NNT NPY5R NR1H2 OCA2 OLFM1 P2RY1 PCGF5 PCTP PDGFB PEX3 PIGT PIH1D1 PIK3R3 PODXL POLB POLR3D PPP1CC PPP6C PRCP PRKACA PRRG3 PSEN1 PSMB7 PTPRN PWWP2B RAF1 RAI2 RAPGEF1 RBBP6 RFNG RHOD RHOF RIOX1 RLIM RLN2 RNF11 RPA3 RPL17 RPS10 SCUBE3 SEMA5B SFN SHOX2 SHROOM3 SLC16A9 SLC25A10 SLC39A7 SLC5A4 SNRPB2 SNX18 SNX8 SQSTM1 STAC3 STXBP6 TAPBP TCEAL9 TCF7 TIMM44 TMEM70 TNFAIP6 TNNI3 TRPM2 TUBA1A TWIST1 UBE2N UBE2W UQCRC2 USP18 VIM VPS37C VPS52 WDR83OS WDR87 XAF1 ZDHHC21 ZFC3H1 ZFP1 ZFYVE27 ZNF184
Column: EMS117977-supplement-Supplementary_Data2.xlsx-6235_preselected_GeneSets-Unnamed_435
Caption: run the final BubbleMap analysis, we used a total of 24 selected gene sets (**Supplementary Data 2**)

Genes (175): AARS1 ABLIM1 ACAA2 ACVR1B ADAM30 ADORA2B ADSL AGAP2 AKT1 AKT3 ALK AQP3 ARRB2 ATG7 ATP6V1E2 BAD BBC3 BICDL2 BRCA2 BRINP3 BSCL2 CALCOCO2 CALR CCL18 CD2AP CD302 CD63 CD9 CDS2 CEP63 CH25H CHCHD7 CLC CLDN12 COQ8A COX4I1 COXFA4 CSK CSRP3 CYP2F1 DAXX DENND6A DGKE DHX34 DNAI4 EFEMP1 EIF3B ELN EMB EYA4 FCN2 FGF9 FLYWCH2 FOXP1 GALE GALNT10 GATA4 GFPT2 GLS2 GNA11 GPC2 GRIP2 HEY1 HLA-DQB2 HLA-DRB1 HMGCR HRH1 HS6ST1 HTR2A HTT ID1 IFNW1 IL12B IL18 IL7R ITPR2 KCNQ3 KCNS2 KDELR1 KLK12 L3MBTL3 LAMTOR5 LAYN LGR4 LILRB1 LYZ MAP1LC3B MILR1 MMACHC MRPS28 MTCL2 MYL4 N4BP3 NAALADL1 NFE2 NHERF1 NPNT NRN1L NSG1 NUDT16 OR2T1 OVOL2 OXTR PALM PDE8A PKD2L1 PKNOX1 PLAU PLPPR1 POLDIP2 PPM1F PRKAG1 PYM1 RABGEF1 RAD9A RAI14 RB1CC1 RBBP4 RBBP8 RBP1 RDH14 RHAG RLIG1 RNF19A RPL32 RUNX1 SATB2 SCN3A SCRIB SEMA4C SEMA6A SERINC3 SERPINC1 SHC3 SIRT3 SKIC2 SLAMF1 SLC25A11 SLC26A7 SLC35A1 SLC35F3 SLC39A10 SLC44A1 SLF2 SLITRK6 SNF8 SOX14 SPATA17 SPPL3 SSR1 STMN3 SYTL4 TAF6 TCF21 TCF4 TIMP3 TIRAP TLR1 TLR5 TMEM132E TMEM39A TNC TNFRSF11B TRPS1 TSEN54 TXNL4B UBE2I USP11 VPS13A WDR4 WDR76 XDH ZBTB10 ZBTB18 ZHX2
Column: EMS117977-supplement-Supplementary_Data2.xlsx-6235_preselected_GeneSets-Unnamed_436
Caption: run the final BubbleMap analysis, we used a total of 24 selected gene sets (**Supplementary Data 2**)

Paper: PMC7610367 (part 23 of 42)
